Paper: PMC4279789
Gene lists read by software from the paper's tables and supplementary files (Rummagene). Names were converted to human gene symbols, whatever the organism studied; row order is not kept.

Column: 13059_2014_534_MOESM46_ESM.xlsx-cardiac_reference_17-Jan-2013_t-Symbol
Genes (47): PKP2 LDB3 SGCD MYBPC3 JPH2 RBM20 TGFB3 MYH7 CAV3 FHL2 TNNC1 PRKAG2 CRYAB MYOZ2 TCAP PLN CSRP3 ACTC1 DES MYH6 RYR2 VCL EMD TTN FKTN OBSCN ACTN2 SCN5A ABCC9 LMNA DSC2 ILK JUP PSEN1 TNNI3 BAG3 MYL3 PSEN2 LAMA4 TPM1 TMEM43 DSP DMD TNNT2 DSG2 MYL2 MYPN

Column: 13059_2014_534_MOESM1_ESM.xlsx-Sheet1-Mendelian_Lipid_Disorder_Gene
Genes (21): GPIHBP1 LPL PCSK9 ANGPTL3 APOA1 SAR1B ABCG8 LIPA CETP ABCG5 LDLR APOE MTTP ABCA1 LDLRAP1 LIPC APOC2 APOA5 LMF1 LCAT ANGPTL4

Column: 13059_2014_534_MOESM48_ESM.xlsx-Sheet1-Gene
Genes (13): RBM24 HSPB8 USP13 HSPB7 TRIM63 HSPB6 XIRP1 MYOM1 FLNC TMOD1 LMOD2 HSPB2 SVIL

Column: 13059_2014_534_MOESM44_ESM.xlsx-HCM-HGNC_Symbol
Genes (20): TNNC1 MYH6 OBSCN TNNI3 TCAP CAV3 JPH2 MYL2 MYOZ2 ACTC1 CSRP3 TPM1 TNNT2 CRYAB MYL3 VCL MYH7 TTN MYBPC3 PRKAG2

Column: 13059_2014_534_MOESM44_ESM.xlsx-DCM-HGNC_Symbol
Genes (33): TCAP EMD LMNA CRYAB TPM1 MYH7 RBM20 ABCC9 VCL FHL2 ACTC1 SGCD LDB3 TNNT2 LAMA4 JUP PSEN1 ILK PLN DES BAG3 PSEN2 MYBPC3 ACTN2 DSP CSRP3 DMD SCN5A FKTN TNNC1 TTN MYPN TNNI3

Column: 13059_2014_534_MOESM47_ESM.xlsx-Sheet1-AARS2
Genes (114): KCNJ8 RANGRF MRPL3 SCN1B DTNA DSP ABCC9 LAMP2 MYH6 SGCD MYH7 SLC25A3 VCL TMEM43 KCNE2 TGFB3 KCNE3 SCN3B CACNA1C NOS1AP BAG3 JPH2 PSEN1 ACTN2 KCNE5 PSEN2 SCN10A KCNK1 LAMA4 SNTA1 KCNE1 RBM24 TMEM70 RBM20 CACNA2D2 TNNC1 MYL2 TMOD1 LMNA DMD KCNE4 OBSCN KCNQ1 TRDN KCNA5 NDUFS2 DSG2 HSPB8 HSPB2 TTN COX15 HSPB7 ACTA1 TNNT2 GAA KCNN3 CRYAB CACNA2D1 SCN5A DES FKTN SCN7A ILK FHL2 SCO2 KCNIP2 ANK2 HSPB6 PLN GJA1 CSRP3 MYOZ2 GLA LDB3 LMOD2 TRIM63 PKP2 RYR2 EMD SCN2B TNNI3 MYL3 AGK CACNA2D3 ACTC1 CMYA5 KCND3 NDUFAF1 GPD1L KCNN2 HRC HCN4 MYOM1 MYBPC3 SLC25A4 CACNB2 ASPH FLNC AKAP1 SCN4B TPM1 MYPN SVIL KCNH2 KCNJ4 DSC2 TCAP KCNJ11 XIRP1 JUP PRKAG2 CAV3 CASQ2 KCNJ2
